Source: Rummagene, which extracts columns of genes from supplementary tables. Genes are given as human symbols even where the study used another organism, and not in the table's order.

Genes (23): LRRC8A, IMPG1, LRFN5, MMP24, GGA3, NEU2, PABPC3, ADRB3, GRIK4, POLG, SMARCD3, MPP7, ADAMTS7, STARD4, SSH2, ARHGAP11B, FAM111B, CCDC170, HECTD4, MRPL46, ATG7, RPAIN, TRNT1
Column: v1.xml-表1-基因

Paper: PMC13793657
